Paper: PMC8074078
Gene lists read by software from the paper's tables and supplementary files (Rummagene). Names were converted to human gene symbols, whatever the organism studied; row order is not kept.

Column: molecules-26-02308.nxml--Gene_Names
Caption: containing 26 proteins, protein metabolism consisting of nine proteins, cell proliferation with two proteins (**Table 2**)  Classifications of biological processes in relation to the PACRG interaction partnersSMAD3; TRIP4; FUBP1; SNW1; MID1; ZNF24; POLR3C; UBP1; SMAD4; IRF3; FOXC1; DCP1A; HEXIM1; YY1; BCLAF1; MNX1; DHX15; IGF2BP2; CSTF2; RNPS1; SF1; EXD2; HIST2H2BF; ZNF787; ORC2; SETMARTMPORSRC2; SEPT9STXBP1ALDH18A1HSPD1; HSPA8; HSPA1A; HSPA5; MID1; PSMD4; TRIM11; USP39; USP35SMAD1HSPD1IGF2BP2
Genes (6): HSPD1, ALDH18A1, SMAD1, IGF2BP2, STXBP1, TMPO
